Paper: PMC12613671 (part 2 of 2)
Source: Rummagene, which extracts columns of genes from supplementary tables. Genes are given as human symbols even where the study used another organism, and not in the table's order.

Column: 40364_2025_857_MOESM1_ESM.xlsx-Table_S10-Unnamed_4
Genes (189): ABHD15, ABHD8, ACVR1, ADM, ADRA1A, ALDH2, APBA2, ARHGAP10, ASAP1, ASH1L, ASPH, ATP8B4, B3GNT9, BCAR1, BCCIP, BRD2, C19orf12, C8orf48, CAMSAP1, CASZ1, CCDC122, CCDC125, CCDC57, CCNJ, CCRL2, CHD6, CHST3, CHTF8, CIDEB, CLK3, CNNM4, CNOT12, COA1, CPED1, CTTN, CX3CR1, CXCR2, DAG1, DCAF8, DCHS1, DDX21, DDX24, DHRS11, DHTKD1, DLG2, DLG5, DNAAF2, DNTTIP2, ELMOD3, ENC1, EPB41, EPHB3, ETFRF1, FAIM, FAM89A, FMNL2, G0S2, GCC1, GFOD1, GLT8D2, GPR65, GTPBP2, HAS2, HMGXB4, HOXB2, HTR2B, IER5L, IKZF3, IL1R1, JMJD1C, JRKL, KAT2A, KMT2D, LATS1, LIMD2, LIN52, LRRC15, LRRK1, LURAP1L, MAN2B2, MAP4, MAPKAPK5, MARCKS, MCF2L, MEGF9, MEX3C, MIIP, MTCL2, MTUS1, MXRA7, MYO18A, NAA15, NALF2, NBPF3, NCBP2, NCKIPSD, NGFR, NHLRC1, NOD1, NOL4L, NPY5R, NR2F6, NR3C2, NSD1, NXT1, P2RY11, PAG1, PASK, PCDHB15, PCDHGA2, PCSK6, PDE4DIP, PDGFC, PHC3, PLCB2, PLCE1, PLXNA3, POLR2H, POSTN, PRKX, PTGER2, PURB, PYGO1, RAB9A, RAPGEF2, RETREG2, RGS16, RHOJ, RNF115, RNF135, RNF180, RNF182, RNF19A, RNF215, RPF2, RPS6KC1, RUFY1, S1PR2, SACS, SDCBP, SENP6, SETD6, SLC25A18, SLC25A38, SLC38A10, SLC71A2, SLFN13, SMPD3, SNED1, SOX4, SPTBN1, SRPK2, SRSF8, SSTR1, STEAP4, SYNPO2, TBC1D16, TBC1D30, TCF23, TEAD4, TFPI, THAP12, TLR7, TMEM200B, TMEM219, TOGARAM1, TPBG, TPPP, TRDN, TRIM25, TRO, TSC22D1, TSHZ1, TSTD1, TTC28, UTP14C, YY2, ZBTB25, ZC3H11A, ZC3H12C, ZFP36L2, ZFYVE9, ZNF134, ZNF205, ZNF235, ZNF33B, ZNF469, ZNF667, ZNRF3

Column: 40364_2025_857_MOESM1_ESM.xlsx-Table_S14-Unnamed_3
Genes (721): AARD, ABCA10, ABCA7, ABCC10, ABHD17A, ABI2, ABI3, ABR, ACRBP, ACSF3, ADAMTS1, ADAMTS3, ADAT1, ADAT3, ADCY9, ADGRL3, ADORA2A, ADORA3, ADPGK, AGAP1, AGPAT4, AGPAT5, AHNAK2, AJUBA, AKAP13, ALDH1L2, ALDH3B1, AMD1, AMPD3, ANKMY1, ANKRA2, ANKRD11, ANKRD13D, ANKRD26, ANKS3, ANO8, APBA1, APOBEC3F, APOBR, APOE, AQP9, ARAP2, ARHGAP17, ARHGAP22, ARHGAP44, ARID1B, ARL11, ARL4C, ARNT2, ARPC4-TTLL3, ARRDC2, ARSA, ARSG, ARSJ, ART4, ASCC3, ATOH8, ATP10D, ATP11A, ATP2A3, ATP2C1, B3GALT2, B3GNT7, BACH2, BAHCC1, BCL11B, BCO2, BHLHE22, BICRA, BIN3, BIRC6, BMF, BMP3, BTBD2, C14orf132, C16orf54, C17orf100, C17orf113, C19orf44, C1QTNF6, C1orf52, C2orf42, C3AR1, C3orf18, C3orf80, C5orf24, C6orf132, C9orf40, CA12, CABP4, CACNA1C, CACNA1H, CALHM2, CAMK1D, CAMKK1, CARNS1, CASZ1, CATSPERE, CBX2, CBX6, CCDC102A, CCDC127, CCDC142, CCDC183, CCDC57, CCDC88A, CCR2, CD1D, CD2, CD247, CD28, CD33, CD69, CD84, CDC7, CDCP1, CDH11, CDK10, CDK5RAP2, CDON, CELSR1, CEP128, CEP192, CEP89, CFAP410, CHD1, CHD9NB, CHMP7, CHRNA10, CHST15, CHST4, CIITA, CLCF1, CLK3, CNNM4, CNTLN, COL6A6, COL8A2, COLQ, COMMD1, CPLANE2, CRB2, CRELD1, CSGALNACT1, CSNK1D, CSNK1G1, CSPP1, CTBP1, CTC1, CTNND1, CTNS, CTU2, CUX1, CX3CR1, CYB5R5, CYTIP, D2HGDH, DAGLA, DCP2, DCTPP1, DDI2, DDX25, DEAF1, DEF8, DHX33, DIRAS1, DIS3L2, DISC1, DKK2, DLG3, DMTF1, DMWD, DNAAF10, DNAAF2, DNAJA1, DNAJA4, DNAJC22, DOCK5, DPH7, DYNC2I2, EARS2, EHBP1, ELMO1, EME2, EMILIN2, EMILIN3, EPPK1, ERCC6L2, ESYT1, ETV6, EVC2, EXOC1, EXOSC2, F7, FAM110A, FAM110C, FAM110D, FAM120C, FAM124B, FAM168A, FAM181B, FAM20A, FANCA, FANCL, FBXO10, FBXW7, FCGR3B, FCN1, FGF9, FHDC1, FIBIN, FIGNL2, FKRP, FLRT2, FLRT3, FMN1, FMN2, FMNL3, FNDC3A, FOS, FOXF1, FOXO6, FRMPD4, FRY, FZD1, FZD7, GABPB1, GAL3ST2, GALNT6, GALNT9, GAPDHS, GAPT, GDF6, GEM, GEMIN4, GFI1, GFRA2, GJB2, GLI2, GON4L, GPR107, GPR132, GPR150, GPR173, GPR174, GPR35, GPR65, GPR68, GRIK5, GSE1, H1-10, H4C16, HAPLN3, HAS1, HAS2, HAVCR2, HCFC1, HDGFL3, HECW2, HERC2, HHEX, HIC2, HIVEP3, HNRNPA1L2, HNRNPUL2, HOXA2, HOXB4, HOXD3, HOXD4, HPS3, HRH2, HRNR, HS3ST6, HSBP1L1, HSH2D, HTT, IFNLR1, IGSF3, IGSF6, IGSF9, IKZF3, IL12RB1, IL16, IL18R1, IL33R, INMT, INO80D, INPP5D, INPP5E, INTS14, IP6K2, ITGB3, JAKMIP2, JAKMIP3, JAM3, JAML, JMJD4, JMY, KANSL2, KATNIP, KAZALD1, KBTBD12, KCNA3, KCNJ12, KCNJ2, KCNK5, KCNN3, KCNS3, KCTD15, KCTD7, KCTD8, KDM2A, KDM6A, KHNYN, KIAA1755, KIF13A, KLF12, KLHDC4, KLHL32, KLHL41, KLHL42, KLHL7, KLK10, KLK7, KMT2A, KMT2D, KRABD4, L1TD1, LARP4B, LAX1, LAYN, LCP2, LDAF1, LEMD2, LGI2, LIMK2, LINGO1, LMTK1, LMTK3, LOXHD1, LPAR2, LPAR5, LPL, LRFN5, LRIG2, LRRC10B, LRRC25, LRRC38, LRRC41, LRRC4B, LRRC4C, LRRN1, LSAMP, LSM4, LTB, LTB4R, LYSMD4, MALT1, MAN1C1, MAP1A, MAP3K1, MAPK12, MARCHF1, MATN1, MBTPS1, MC1R, MCTP2, MECOM, MEDAG, MEFV, MEN1, MET, METTL24, MEX3B, MEX3D, MGA, MGAT4A, MIB2, MICALL2, MINDY2, MMP14, MMRN1, MON2, MPZL1, MRGBP, MRPL46, MRTFB, MS4A6A, MSH3, MUC1, MYCL, MYCN, MYL5, MYO18A, MYOCD, MYRF, N4BP2L1, NABP1, NALF1, NBEA, NBPF15, NCF4, NCOR1, NEDD4, NFE2, NFE2L3, NFIC, NFRKB, NGF, NHSL1, NHSL2, NHSL3, NID2, NLRC3, NLRC5, NLRP1, NMRAL1, NOD1, NOVA2, NPFFR1, NR1H3, NRARP, NSL1, NTNG1, NXN, NYAP1, OR2A5, OSCAR, OSGEPL1, P2RX7, P2RY1, P2RY11, P2RY6, PAG1, PAPPA, PCDH19, PCDH20, PCDH7, PCDHA10, PCDHA11, PCDHA3, PCDHA7, PCDHAC2, PCDHB10, PCDHGA10, PCDHGA12, PCDHGA9, PCDHGB3, PCED1A, PCF11, PCIF1, PCNT, PCNX2, PDK3, PDPN, PDZRN4, PHRF1, PIEZO2, PIGG, PIK3CD, PIK3R5, PILRA, PIM1, PIP4K2C, PKD1, PKHD1L1, PLCXD3, PLEKHH2, PLXNA1, PLXNA3, PMM2, POGLUT3, POP7, POU2F2, PPP1R12B, PPP1R3D, PPWD1, PRDM8, PRKD2, PROCA1, PROS1, PROSER2, PRR15, PRR15L, PRR16, PRRX1, PTGER2, PTGFRN, PTPN7, PTPRD, PXN, QSER1, QSOX2, RAB40A, RAB8A, RARA, RASL10A, RASSF2, RASSF5, RASSF7, RASSF8, RBM33, RECQL5, REL, REM1, RGL4, RGS10, RICTOR, RILPL1, RIPOR3, RNF121, RORA, RORC, RPRM, RTN4R, RTP4, S1PR4, SACK1G, SACK1H, SAMD12, SARM1, SASH3, SCAF1, SCARB1, SCFD2, SCML4, SDK2, SELP, SEMA3A, SEMA4D, SEMA5A, SEPTIN5, SERTM1, SETD1B, SETD7, SFMBT2, SGPP2, SH2D3C, SH3BP2, SH3PXD2A, SH3PXD2B, SH3TC1, SH3TC2, SHROOM4, SIGLEC1, SIGLEC11, SIGLEC7, SIN3B, SLAMF8, SLC15A2, SLC16A5, SLC1A7, SLC25A19, SLC26A1, SLC26A2, SLC35E4, SLC35F2, SLC38A10, SLC46A1, SLC5A9, SLC66A1, SLC9A3, SLFN13, SLITRK2, SLITRK4, SLITRK5, SLX4, SMPD3, SNAP47, SNCAIP, SNX20, SNX29, SP4, SPATA2L, SPATA33, SPG7, SPRED2, SRC, SRGAP2, SRL, SRP72, SRSF1, SRSF6, SSBP4, ST3GAL5, ST8SIA4, STARD10, STARD5, STARD9, STK17B, STRADA, STX4, SUSD5, SWSAP1, SYK, SYNGAP1, SYNM, SYNPO2, TACR1, TAF1C, TAF2, TANGO6, TAP1, TASL, TBC1D1, TBC1D10C, TBC1D12, TBC1D2, TBCEL, TBX3, TDRD10, TEC, TENT5A, TFAP2C, TFEC, TGM1, THAP3, THEMIS, THG1L, THSD7A, THSD7B, THY1, TIAM2, TINCR, TIPE3, TJP2, TLE3, TLR6, TLR7, TMC8, TMEM121, TMEM129, TMEM151A, TMEM184B, TMEM200A, TMEM259, TMEM26, TNFAIP2, TNFRSF11A, TNFSF15, TNK1, TNRC18, TPBG, TPCN2, TPGS1, TRANK1, TRERF1, TRIM24, TRIM26, TRIM27, TRIM41, TRIM45, TRIM47, TRIM59, TRIR, TSC22D1, TSEN54, TSTD2, TTC22, TTLL3, TUBGCP6, UBA5, UBN1, URB2, USP20, USP54, VCL, VENTX, VIPR2, VPS13D, VPS18, VPS26C, WDR25, WDR59, WDR7, WDR83OS, WNT5B, XKR8, YLPM1, YPEL4, ZBTB12, ZBTB35, ZBTB40, ZBTB49, ZC2HC1C, ZDHHC14, ZDHHC23, ZFHX4, ZFYVE16, ZFYVE28, ZHX3, ZKSCAN1, ZNF114, ZNF14, ZNF157, ZNF215, ZNF217, ZNF287, ZNF345, ZNF384, ZNF398, ZNF418, ZNF445, ZNF467, ZNF469, ZNF497, ZNF516, ZNF524, ZNF628, ZNF630, ZNF692, ZNF711, ZNF749, ZNF75D, ZNF785, ZNF786, ZNF792, ZNF831, ZNF865, ZNFX1, ZSWIM4

Column: 40364_2025_857_MOESM1_ESM.xlsx-Table_S14-Unnamed_4
Genes (724): AARD, ABCA10, ABCA7, ABCC10, ABHD17A, ABI2, ABI3, ABR, ACRBP, ACSF3, ADAMTS1, ADAMTS3, ADAT1, ADAT3, ADCY9, ADGRL3, ADORA2A, ADORA3, ADPGK, AGAP1, AGPAT4, AGPAT5, AHNAK2, AJUBA, AKAP13, ALDH1L2, ALDH3B1, AMD1, AMPD3, ANKMY1, ANKRA2, ANKRD11, ANKRD13D, ANKRD26, ANKS3, ANO8, APBA1, APOBEC3F, APOBR, APOE, AQP9, ARAP2, ARHGAP17, ARHGAP22, ARHGAP44, ARID1B, ARL11, ARL17A, ARL4C, ARNT2, ARPC4-TTLL3, ARRDC2, ARSA, ARSG, ARSJ, ART4, ASCC3, ATOH8, ATP10D, ATP11A, ATP2A3, ATP2C1, ATRIP, B3GALT2, B3GNT7, BACH2, BAHCC1, BCL11B, BCO2, BHLHE22, BICRA, BIN3, BIRC6, BMF, BMP3, BTBD2, C14orf132, C16orf54, C17orf100, C19orf44, C1QTNF6, C1orf52, C2orf42, C3AR1, C3orf18, C3orf80, C5orf24, C6orf132, C9orf40, CA12, CABP4, CACNA1C, CACNA1H, CALHM2, CAMK1D, CAMKK1, CARNS1, CASZ1, CATSPERE, CBX2, CBX6, CCDC102A, CCDC127, CCDC142, CCDC183, CCDC57, CCDC88A, CCR2, CD1D, CD2, CD247, CD28, CD33, CD69, CD84, CDC7, CDCP1, CDH11, CDK10, CDK5RAP2, CDON, CELSR1, CEP128, CEP192, CEP89, CFAP410, CHD1, CHMP7, CHRNA10, CHST15, CHST4, CIITA, CLCF1, CLECL1, CLK3, CNNM4, CNTLN, COL6A6, COL8A2, COLQ, COMMD1, CPLANE2, CRB2, CRELD1, CSGALNACT1, CSNK1D, CSNK1G1, CSPP1, CTBP1, CTC1, CTNND1, CTNS, CTU2, CUX1, CX3CR1, CYB5R5, CYTIP, D2HGDH, DAGLA, DCP2, DCTPP1, DDI2, DDX25, DEAF1, DEF8, DHX33, DIRAS1, DIS3L2, DISC1, DKK2, DLG3, DMTF1, DMWD, DNAAF10, DNAAF2, DNAJA1, DNAJA4, DNAJC22, DOCK5, DPH7, DYNC2I2, EARS2, EHBP1, ELMO1, EME2, EMILIN2, EMILIN3, EPPK1, ERCC6L2, ESYT1, ETV6, EVC2, EXOC1, EXOSC2, F7, FAM110A, FAM110C, FAM110D, FAM120C, FAM124B, FAM168A, FAM181B, FAM20A, FANCA, FANCL, FBXO10, FBXW7, FCGR2C, FCGR3B, FCN1, FGF9, FHDC1, FIBIN, FIGNL2, FKRP, FLRT2, FLRT3, FMN1, FMN2, FMNL3, FNDC3A, FOS, FOXF1, FOXO6, FRMPD4, FRY, FZD1, FZD7, GABPB1, GAL3ST2, GALNT6, GALNT9, GAPDHS, GAPT, GDF6, GEM, GEMIN4, GFI1, GFRA2, GJB2, GLI2, GON4L, GPR107, GPR132, GPR150, GPR173, GPR174, GPR35, GPR65, GPR68, GRIK5, GSE1, H1-10, H4C16, HAPLN3, HAS1, HAS2, HAVCR2, HCFC1, HECW2, HERC2, HHEX, HIC2, HIVEP3, HNRNPA1L2, HNRNPUL2, HOXA2, HOXB4, HOXD3, HOXD4, HPS3, HRH2, HRNR, HS3ST6, HSBP1L1, HSH2D, HTT, IFNLR1, IGSF3, IGSF6, IGSF9, IKZF3, IL12RB1, IL16, IL18R1, IL33R, INMT, INO80D, INPP5D, INPP5E, INTS14, IP6K2, ITGB3, JAKMIP2, JAKMIP3, JAM3, JAML, JMJD4, JMY, KANSL2, KATNIP, KAZALD1, KBTBD12, KCNA3, KCNJ12, KCNJ2, KCNK5, KCNN3, KCNS3, KCTD15, KCTD7, KCTD8, KDM2A, KDM6A, KHNYN, KIAA1755, KIF13A, KLF12, KLHDC4, KLHL32, KLHL41, KLHL42, KLHL7, KLK10, KLK7, KMT2A, KMT2D, KRABD4, L1TD1, LARP4B, LAX1, LAYN, LCP2, LDAF1, LEMD2, LGI2, LIMK2, LINGO1, LMTK1, LMTK3, LOXHD1, LPAR2, LPAR5, LPL, LRFN5, LRIG2, LRRC10B, LRRC25, LRRC38, LRRC41, LRRC4B, LRRC4C, LRRN1, LSAMP, LSM4, LTB, LTB4R, LYSMD4, MALT1, MAN1C1, MAP1A, MAP3K1, MAPK12, MARCHF1, MATN1, MBTPS1, MC1R, MCTP2, MECOM, MEDAG, MEFV, MEN1, MET, METTL24, MEX3B, MEX3D, MGA, MGAT4A, MIB2, MICALL2, MINDY2, MMP14, MMRN1, MON2, MPZL1, MRGBP, MRPL46, MRTFB, MS4A6A, MSH3, MUC1, MYCL, MYCN, MYL5, MYO18A, MYOCD, MYRF, N4BP2L1, NABP1, NALF1, NBEA, NBPF15, NCF4, NCOR1, NEDD4, NFE2, NFE2L3, NFIC, NFRKB, NGF, NHSL1, NHSL2, NHSL3, NID2, NLRC3, NLRC5, NLRP1, NMRAL1, NOD1, NOVA2, NPFFR1, NR1H3, NRARP, NSL1, NTNG1, NXN, NYAP1, OR2A5, OSCAR, OSGEPL1, P2RX7, P2RY1, P2RY11, P2RY6, PAG1, PAPPA, PCDH19, PCDH20, PCDH7, PCDHA10, PCDHA11, PCDHA3, PCDHA7, PCDHAC2, PCDHB10, PCDHGA10, PCDHGA12, PCDHGA9, PCDHGB3, PCED1A, PCF11, PCIF1, PCNT, PCNX2, PDK3, PDPN, PDZRN4, PHRF1, PIEZO2, PIGG, PIK3CD, PIK3R5, PILRA, PIM1, PIP4K2C, PKD1, PKHD1L1, PLCXD3, PLEKHH2, PLXNA1, PLXNA3, PMM2, POGLUT3, POP7, POU2F2, PPP1R12B, PPP1R3D, PPWD1, PRDM8, PRKD2, PROCA1, PROS1, PROSER2, PRR15, PRR15L, PRR16, PRRX1, PTGER2, PTGFRN, PTPN7, PTPRD, PXN, QSER1, QSOX2, RAB40A, RAB8A, RARA, RASL10A, RASSF2, RASSF5, RASSF7, RASSF8, RBM33, RECQL5, REL, REM1, RFLNA, RGL4, RGS10, RICTOR, RILPL1, RIPOR3, RNF121, RORA, RORC, RPRM, RTN4R, RTP4, S1PR4, SACK1G, SACK1H, SAMD12, SARM1, SASH3, SCAF1, SCARB1, SCFD2, SCML4, SDK2, SELP, SEMA3A, SEMA4D, SEMA5A, SEPTIN5, SERTM1, SETD1B, SETD7, SFMBT2, SGPP2, SH2D3C, SH3BP2, SH3PXD2A, SH3PXD2B, SH3TC1, SH3TC2, SHROOM4, SIGLEC1, SIGLEC11, SIGLEC7, SIN3B, SLAMF8, SLC15A2, SLC16A5, SLC1A7, SLC25A19, SLC26A1, SLC26A2, SLC35E4, SLC35F2, SLC38A10, SLC46A1, SLC5A9, SLC66A1, SLC9A3, SLFN13, SLITRK2, SLITRK4, SLITRK5, SLX4, SMPD3, SNAP47, SNCAIP, SNX20, SNX29, SP4, SPATA2L, SPATA33, SPG7, SPRED2, SRC, SRGAP2, SRL, SRP72, SRSF1, SRSF6, SSBP4, ST3GAL5, ST8SIA4, STARD10, STARD5, STARD9, STK17B, STRADA, STX4, SUSD5, SWSAP1, SYK, SYNGAP1, SYNM, SYNPO2, TACR1, TAF1C, TAF2, TANGO6, TAP1, TASL, TBC1D1, TBC1D10C, TBC1D12, TBC1D2, TBCEL, TBX3, TDRD10, TEC, TENT5A, TFAP2C, TFEC, TGM1, THAP3, THEMIS, THG1L, THSD7A, THSD7B, THY1, TIAM2, TINCR, TIPE3, TJP2, TLE3, TLR6, TLR7, TMC8, TMEM121, TMEM129, TMEM151A, TMEM184B, TMEM200A, TMEM259, TMEM26, TNFAIP2, TNFRSF11A, TNFSF15, TNK1, TNRC18, TPBG, TPCN2, TPGS1, TRANK1, TRERF1, TRIM24, TRIM26, TRIM27, TRIM41, TRIM45, TRIM47, TRIM59, TRIR, TSC22D1, TSEN54, TSTD2, TTC22, TTLL3, TUBGCP6, UBA5, UBN1, URB2, USP20, USP54, VCL, VENTX, VIPR2, VPS13D, VPS18, VPS26C, WDR25, WDR59, WDR7, WDR83OS, WNT5B, XKR8, YLPM1, YPEL4, ZBTB12, ZBTB35, ZBTB40, ZBTB49, ZC2HC1C, ZDHHC14, ZDHHC23, ZFHX4, ZFYVE16, ZFYVE28, ZHX3, ZKSCAN1, ZNF114, ZNF14, ZNF157, ZNF215, ZNF217, ZNF287, ZNF345, ZNF384, ZNF385C, ZNF398, ZNF418, ZNF445, ZNF467, ZNF469, ZNF497, ZNF516, ZNF524, ZNF628, ZNF630, ZNF692, ZNF711, ZNF749, ZNF75D, ZNF785, ZNF786, ZNF792, ZNF831, ZNF865, ZNFX1, ZSWIM4

Column: 40364_2025_857_MOESM1_ESM.xlsx-Table_S15-Unnamed_3; 40364_2025_857_MOESM1_ESM.xlsx-Table_S15-Unnamed_4
Genes (61): ARHGAP5, BCL7C, BTD, C1orf115, CCDC25, CD55, CDH20, CEP126, COBLL1, EGR3, FAR2, FBN1, FTSJ3, GAB1, GARIN4, GOLGA4, GOLGB1, GPN1, HIVEP2, HOXC10, HSDL2, JDP2, KIF3B, LSM10, MACROH2A1, MAGI1, MAGI3, MAN1A2, MRPS25, NFAT5, NNMT, NR1D2, PCLO, PCNX1, PFDN6, PIK3CA, POLD3, PPM1D, PRR4, RANBP2, RBM6, RFFL, RIC1, RND1, RNF41, SCAF11, SEC62, SIX4, SREK1IP1, SRP19, SVEP1, TEX14, TRIM39-RPP21, WIPI2, ZFAND5, ZFP1, ZFP36L1, ZNF605, ZNF674, ZNF790, ZNF845
